Paper: PMC10210493 (part 2 of 2)
Gene lists read by software from the paper's tables and supplementary files (Rummagene). Names were converted to human gene symbols, whatever the organism studied; row order is not kept.

Column: 12864_2023_9374_MOESM2_ESM.xlsx-Haystack_tsne_DEGs_pvalue-ensembl_id
Caption: MarcoPolo, suggesting that there are similarities in the results of singleCellHaystack and scMEB (Fig. **2**)  Additional file 2
Genes (443): CDCA7L GALNT14 KLKB1 FGF13 TPD52L2 CD44 KRT2 KDR HCK SPINT2 F2RL1 H1-5 PCP4 TNFRSF12A CYB5A MRPS34 CITED1 GDF3 HSP90AB1 ID2 CYCS RARRES2 MT1X CDR2L IDH1 ENO1 PTPRZ1 DIAPH2 GRID2 CDH11 SCD CAPZA1 MN1 ALDH1A2 TUBB2A RPS27A STX3 PPP1CB CD52 PPP1R17 NIPA2 FARSA EOGT MARCKS GINS1 TK1 HSPB8 MAL2 MSX1 PRDX1 MRS2 SMC6 ADD2 GABRP TTC39B SNRPF ANP32B CRIPTO SCGB3A2 CCDC86 PODXL PMM2 RAB17 TSR1 NECAB1 EZR CHAC1 IGFL3 EPHA4 IFITM1 ANXA3 GAPDH GATA6 ZSCAN10 BCL11A FST HES7 BNIP3 HAS2 HSPD1 STON2 H2AC17 SERPINB9 S1PR3 AEN PRTG SLC39A1 PRKAR1B SEPHS1 SPOCK3 CLDN7 TMEM132C SFRP2 EBNA1BP2 DSP ANP32E CDCP1 AFAP1L2 PHGDH SOX11 CRABP1 CHCHD4 SALL2 SERPINE2 SYT6 KRT18 SDR16C5 CPNE4 L1TD1 PCLAF MAP3K21 AKAP1 SLC25A4 KCNK17 LPL ALDOC EGFLAM UPP1 EEF1A1 ISL1 TAC1 EDIL3 CXCR4 SLC1A5 CPA2 TPST2 WNT5A SSBP1 CYP2S1 ETV4 GCA IGDCC4 ACOT7 MAP7 COL3A1 SLC7A11 MSGN1 RSPO3 STC1 EPCAM UCHL1 RAB25 HOXA3 TRMT6 ASNS PDYN GOLIM4 NR2F1 LDB2 TBL1XR1 SLC7A3 MGST2 FABP5 HES6 FOXC1 ASS1 APLNR FHOD3 CFC1 CTSC PGAM1 TBXT UGP2 ECRG4 PAICS SPRY4 HAND1 MYL12A EGR2 TSTD1 COX7C GREB1L MT1E TAGLN2 MAK16 GLIPR1L1 AXIN2 PREX1 OCIAD2 PAK1IP1 SEZ6L PLAAT3 URB2 NFE2L3 FBN2 SLC29A1 CORO2A ALPL COL2A1 VRTN GUCA1A TBX3 IFI30 SHMT2 PCDH10 EGR1 ZFP42 CD48 CD9 CPA1 RAP2B CXADR ALDH3A2 F11R ZNF649 ADM AHNAK SH2B3 PHC1 EDNRB DLL1 CLDN6 RBPMS2 WNT8A FEZ1 CDCA5 DPPA4 TSPYL1 GABRB2 ALDOA CKB GATA3 KRT74 DACT1 ACTB PTMA FOXF1 ESRP1 POU5F1 CDH1 GABRB3 TERF1 SLC7A5 NEFM LEF1 EDAR S100A6 HNRNPH1 ZNF831 HHLA1 TMSB10 POLR3G IGFBP5 CALCR KRTCAP3 TUBB3 CA2 CAPG MT1G FOXH1 FOXM1 LRP8 DNAJB11 PRSS8 GALNT3 CD24 TTC29 COL1A2 PHF24 ACTC1 CRYBB1 CYP1B1 ANOS1 SP5 ZNF770 DHCR24 FRAS1 CDX1 VAMP8 EOMES GPR176 SLC2A1 NMRK2 TNFRSF11B SLC7A8 GAP43 NUCLEOLIN RPL39L EIF4A1 GJA1 MTHFD1L DLL3 TCEAL2 C13orf42 SERINC5 PDLIM1 CNMD NME2 PTPRS SLCO2A1 HOXB1 TUBA1C RIPPLY1 WNT5B KRT71 ANXA2 TUBB2B KIF1A GPI GRHL2 HMGB3 GCNT4 PCSK1 PITX2 PNP LDHA GBX2 NKD1 SNAI2 H2BC12 EIF4EBP1 ZNF703 SLC6A6 PPP1R14C SNRPN OLFML3 LARGE2 PRKX NTS CALB1 FOXA2 NLGN4X TALDO1 ZIC2 MT2A DUSP6 AP1M2 ENPP2 TRPC4 THY1 DDX21 NQO2 NODAL MYBL2 SMPDL3B SLIT1 HEYL DKK4 PIM2 PDK1 MT1H EIF2S2 DHRS3 CDH2 TWIST1 KDF1 SPP1 FAM169A SKA3 UCKL1 MFGE8 DDT SLC15A3 SKAP2 USP44 PEDS1 FLRT3 VIM AXL RCC2 HOXB4 NANOG HOXA1 IDO1 PA2G4 CLU PTGES3 OAZ1 HAS3 TRA2A TUBA4A FASTKD4 MT1F HSPA8 GRM4 ADCYAP1R1 SOX4 CLDN10 EVX1 CCND1 PTCH1 LYAR SYN3 IGF2 NANOGP8 CNTNAP2 DPYSL3 TUBA1B PES1 CDH3 SKIL ABLIM1 MIXL1 SNAI1 GAD1 ABHD12B CER1 DNMT3B RBP1 GAL ZNF165 FZD10 ELOF1 APIP FHIP1A STRA6 CTBP1 DKK1 SRM PMAIP1 PSAT1 AK4 LRRK1 SCG3 LIMA1 ABCA1 GLIPR2 DMKN PTBP2 SLIRP EPHX1 EXOSC5 CDX2 B3GNT7 BMP2 ABRACL NTMT1 TMSB4X CMKLR1 CRABP2 FKBP4 GNA14 ZNF614 IL17B GSTO1 FGF17 ODC1 SEC11C H1-4 CCL26 SLC2A3 SLC39A8 GRPR

Column: 12864_2023_9374_MOESM2_ESM.xlsx-Haystack_tsne_DEGs_pvalue-symbol
Caption: MarcoPolo, suggesting that there are similarities in the results of singleCellHaystack and scMEB (Fig. **2**)  Additional file 2
Genes (448): DKK4 CLDN6 UCHL1 SPOCK3 KRT18 MYBL2 CCND1 VIM PCSK1 SCGB3A2 COL3A1 MRS2 ACOT7 SLCO2A1 KLKB1 ACTC1 F11R HAND1 GSTO1 MAK16 CPNE4 POU5F1 AP1M2 SLC25A4 TBXT PTPRZ1 GBX2 MT-CO1 CAPZA1 ID2 CMKLR1 TBX3 MSX1 CRABP2 PITX2 EGR2 B3GNT7 THY1 SNRPN ANP32E GOLIM4 KRT74 VAMP8 CLU SKIL KRT71 CDCA5 HOXB1 LARGE2 SLIRP NANOGP8 SLC2A3 RAB25 SPRY4 PGAM1 AFAP1L2 HAS2 ENPP2 IGFL3 NQO2 ZNF614 HSPD1 GINS1 MAL2 CYP2S1 DNAJB11 DPPA4 NMRK2 NUCLEOLIN DUSP6 MT-CO3 ALPL GLIPR2 SDR16C5 SCD TK1 TUBB2B EDIL3 GABRB2 TMEM132C SFRP2 OLFML3 PLAAT3 GREB1L TSTD1 CDX1 S100A6 RCC2 H2BC12 PES1 EDNRB LDHA CLDN7 CXCR4 CTBP1 PDK1 SOX4 ANP32B HHLA1 TCEAL2 GDF3 GAPDH FLRT3 SLC39A8 CLDN10 MT1X PPP1R14C GAP43 MAP7 ABLIM1 ACTB DKK1 IDO1 SYT6 FST CORO2A FOXF1 EBNA1BP2 RSPO3 PTPRS GAL DHRS3 WNT8A MAP3K21 NECAB1 CTSC CNMD TUBB3 NIPA2 OCIAD2 ANXA3 ALDOC ASNS STRA6 TWIST1 SLC6A6 CRABP1 CKB CDCA7L KDR IGDCC4 CD52 GATA3 SLC1A5 SERPINE2 DLL1 LRRK1 ALDH3A2 CCDC86 CDH3 ZNF770 GJA1 PTMA MT2A EGFLAM TALDO1 DNMT3B NFE2L3 MT1F PNP ECRG4 PCP4 CRIPTO SH2B3 HLA-C NTMT1 SNRPF MFGE8 KRT2 FBN2 SP5 MT-CYB SYN3 ENO1 WNT5A CITED1 USP44 EZR SSBP1 IL17B ODC1 TPST2 IFITM1 TMSB10 DLL3 SEC11C TNFRSF12A TBL1XR1 GCNT4 FHOD3 PAICS EEF1A1 HOXA1 RAB17 STX3 TRA2A CDR2L CALCR ZFP42 ASS1 ZSCAN10 SLC7A3 MT1G EOGT OAZ1 MYL12A HEYL TAGLN2 LPL ZNF649 DHCR24 ABHD12B SCG3 MTHFD1L FHIP1A ZNF831 TUBA1B TAC1 TSPYL1 ZIC2 EDAR MRPS34 CER1 ALDH1A2 COX7C FARSA CCL26 DSP HAS3 NME2 HOXA3 SALL2 SNAI2 SMC6 GCA GPI MARCKS SLC29A1 CHCHD4 AKAP1 PTBP2 UPP1 GRM4 L1TD1 AEN PRKX GNA14 PDYN WNT5B TTC29 FAM169A RPL39L GPR176 GALNT14 CD9 BNIP3 EXOSC5 ADM FGF13 EIF4A1 MT1H TUBA1C GATA6 C13orf42 AXL ISL1 KCNK17 CALB1 HSPA8 MIXL1 SERPINB9 SKA3 CYCS GALNT3 CDH2 UCKL1 PHF24 PRSS8 FRAS1 HES7 RIPPLY1 HSP90AB1 KIF1A CYP1B1 STON2 CDH1 RPS27A NLGN4X RARRES2 FOXC1 GRID2 GRPR IGF2 FASTKD4 ANOS1 PHGDH FGF17 CA2 DIAPH2 SLC7A5 PRKAR1B CRYBB1 CYB5A HES6 PREX1 SLC7A8 LRP8 NEFM AK4 SLC2A1 IGFBP5 DPYSL3 CHAC1 PDLIM1 TRMT6 H1-4 PIM2 PEDS1 CFC1 TUBA4A MT-ATP6 COL2A1 NANOG GABRP CDH11 FABP5 MT-ATP8 LDB2 RBPMS2 ANXA2 PODXL SPINT2 SERINC5 SLIT1 NTS DDX21 DDTL IFI30 ZNF165 SPP1 MT-ND4 TTC39B EGR1 ETV4 GAD1 CPA2 NKD1 ZNF703 PRDX1 PPP1CB GLIPR1L1 FOXA2 CAPG H1-5 EPHA4 EIF2S2 FKBP4 IDH1 KDF1 UGP2 CD24 MGST2 RAP2B EOMES EPHX1 NR2F1 MSGN1 HSPB8 CD44 ABRACL ABCA1 PPP1R17 PAK1IP1 URB2 ELOF1 F2RL1 DACT1 PCDH10 TNFRSF11B SLC39A1 HNRNPH1 GRHL2 COL1A2 HMGB3 DMKN MT1E BCL11A TERF1 SMPDL3B POLR3G TSR1 LYAR AXIN2 S1PR3 MN1 ADD2 SEZ6L FOXH1 PHC1 PTGES3 AHNAK ESRP1 RBP1 BMP2 NODAL H2AC17 CPA1 APLNR ALDOA KRTCAP3 CNTNAP2 TUBB2A FZD10 CDX2 CXADR SRM LIMA1 MT-CO2 PTCH1 EVX1 CD48 TRPC4 HOXB4 SLC15A3 LEF1 VRTN SHMT2 PMAIP1 SEPHS1 SKAP2 CDCP1 SNAI1 HCK TPD52L2 ADCYAP1R1 GABRB3 SLC7A11 TMSB4X STC1 EPCAM EIF4EBP1 PRTG PA2G4 PSAT1 SOX11 PCLAF APIP FOXM1

Column: 12864_2023_9374_MOESM2_ESM.xlsx-Haystack_tsne_adv_DEGs_pvalue-ensembl_id
Caption: MarcoPolo, suggesting that there are similarities in the results of singleCellHaystack and scMEB (Fig. **2**)  Additional file 2
Genes (438): VRTN CARD11 ANXA2 ESRP1 GSTT2B COL3A1 PHF19 APLNR DPPA4 NMRK2 MT1F CD9 IL17B F11R CDH1 NKX3-2 HSPD1 PPM1J MSX2 SHC3 SERPINE2 BNIP3 HSP90AB1 FOXC1 TRPV2 TTC39B ANXA3 TAC1 ABHD12B COL2A1 KCNMA1 HOXB1 EOMES CHAC1 PDYN FSTL5 ODC1 HES7 CLDN7 DDIT4L CRABP1 CDR2L CCL26 FOXA2 MGST2 CTBP1 ALDH3A2 SKAP2 PAX3 GREB1L SYN3 PCP4 TNNI3 UPK1A TGFA SMAD6 HIVEP3 SLC15A3 SPRY4 RSPO3 HAS3 WNT5A PPP1R17 HHLA1 CRYBB1 LPL PDK1 DSP TPST2 DLL1 GBX2 RAC2 OCIAD2 BDNF TGFB2 NR2F1 CPA1 F2RL1 GNA14 L1TD1 POSTN ID2 GATA2 HGF SLC7A3 CRABP2 AFAP1L1 SCGB3A2 SHMT2 SLC7A8 ANOS1 BEND4 PRTG FOXF2 GRB7 PTPRS TOX3 FOXH1 DDX21 NECAB1 PITX2 KDF1 LDHA ADAM12 ENO1 SOX11 AXIN2 MEOX1 SLC2A1 TUBA4A SCG3 CNTN1 GAP43 H1-5 CYP26A1 ECRG4 SHISA6 NODAL TRPC4 ENPP2 ARAP3 HES6 DPT TAGLN2 CAPN6 LEF1 OAZ1 PLAAT3 TMEM158 CMKLR1 DMKN CLDN1 BCL11A HPGD DUSP6 ACTC1 KCND2 GATA6 SERPINB9 MSX1 RPS27A PARD3B IRX3 PMM2 ALDOC KRTCAP3 PAX9 H2AC17 CPNE4 LYAR MSGN1 CLDN6 SKIL TTC29 SLC7A11 CDH11 FOXD2 LMO2 PCSK1 CKB PGAM1 PSTPIP1 S1PR3 MT1E TCEAL2 GLIPR2 GOLIM4 PRDX1 ANP32E MIXL1 IGFBP5 EZR PRKAR1B SMAD7 STRA6 TALDO1 CITED1 TRIM9 PHF24 TUBA1B MYBL2 TUBB2B ADM SLC7A5 BAALC ABRACL EDIL3 ZFP42 PTBP2 FIBCD1 CYB5A CDX1 RAB17 ISL1 HOXA1 CRIPTO SLC8A3 SERINC5 HAND1 SMOC2 ZNF703 RIPPLY1 TUBB2A NKAIN4 CFAP95 MFSD2A TBXT SLC2A3 KCNK1 N4BP3 CNMD MAL2 DNAJB11 COL1A2 CD44 EPHA4 CHRNA3 AKAP1 TMSB10 CALCR VIM EGR2 PPP1CB CNFN TUBA1C COBL SMC6 ETV4 LYPD1 KCNN2 GJA1 UCHL1 DDT TWIST1 ZMAT4 EVX1 RAB25 KCNK17 SEMA4A CDHR1 RARRES2 LRRK1 EGR3 CDCA5 IGFL3 NPTX1 ADAMTS15 H2BC13 FHOD3 EGR1 GABRP TUBB3 GAL KRT71 MARCKS MT1H CXADR MT1G PTMA SMPDL3B ALPL SDR16C5 NEFM GLIPR1L1 PPP1R14A TSPAN15 JPH4 NQO2 ZNF804B SPOCK3 SP8 NKD1 EDNRA G0S2 SNAI1 FOXF1 SP5 DACT1 DNMT3B HCK SEPHS1 NANOG GATA3 ZNF614 VAMP8 SLC29A1 EOGT TSPO DLL3 HOXB3 PGA3 FEZ1 HAS2 PHGDH KIF1A GALNT14 TENT5B PAICS FST STON2 TBX22 KDR AEN UGP2 CD48 PMAIP1 SYNM DKK1 ZFP69B ARHGAP36 IGFBPL1 SOX2 KRT2 FASTKD4 PGA5 SLC1A5 FZD10 UPP1 CYP11A1 PCDH10 GUCA1A SLC25A4 TNNC2 GALNT3 GPR176 AHNAK MT2A PSAT1 EDNRB PCDH1 AXL IDH1 ABLIM1 FKBP4 GSTO1 WNT5B ALDH1A2 IGDCC4 KLF5 ZFHX2 SLIRP CYP2S1 SFRP2 KLKB1 STC1 AP1M2 PGA4 EPCAM EPHX1 PODXL POLR3G SPINT2 FAM222A NANOGP8 CYP1B1 ACTB PPP1R14C GABRB2 CDCA7L POU5F1 CLIC5 LRRC55 EDAR ZNF831 CRYM IFITM1 TNFRSF12A NPTX2 ZNF503 GCA PNP NR2F2 HOXB4 MAP3K21 IDO1 B3GNT7 RPL39L HOXB2 CFC1 GDF3 ADCY5 LGR5 HMGB3 CER1 TTC9 NME2 ECM1 HTR2C CDX2 GRID2 FABP5 CDH2 BDKRB2 NTS PSMB8 DHRS3 GCNT4 GRHL2 MRS2 GABRA5 NUCLEOLIN ELL3 FOXD1 GAD1 HEYL HNRNPH1 SLIT1 FBN2 DKK4 SNRPN KRT74 MT1X GRPR AK4 RBP1 CXCR4 THBS2 C13orf42 H1-4 THEMIS2 GABRB3 FMOD TNFRSF11B LARGE2 SLC39A1 CALB1 SLC39A8 TMSB4X CYCS CD52 THBD GAS1 NLGN4X CPA2 MUC3A SEC11C CTSC EEF1A1

Column: 12864_2023_9374_MOESM2_ESM.xlsx-Haystack_tsne_adv_DEGs_pvalue-symbol
Caption: MarcoPolo, suggesting that there are similarities in the results of singleCellHaystack and scMEB (Fig. **2**)  Additional file 2
Genes (441): TSPO NANOG FIBCD1 PHGDH RAC2 SPRY4 CITED1 AHNAK DKK1 F11R TRPV2 MAP3K21 HTR2C SMAD7 SCGB3A2 LARGE2 CRABP2 GALNT14 HAS2 CRABP1 PPP1R14C ADM SMOC2 NR2F1 KIF1A SNAI1 N4BP3 RBP1 LRRC55 PARD3B STC1 MT-CO2 ADAMTS15 SLC15A3 CDHR1 GBX2 ANOS1 AXIN2 SFRP2 CXADR TMSB4X COBL CLDN6 AXL CTSC PPP1R17 FKBP4 HOXB4 CYP2S1 DDIT4L GCA TUBA4A ARHGAP36 SLC7A3 WNT5B UGP2 GATA2 AKAP1 COL1A2 TUBB2B PGAM1 NECAB1 CDH11 FOXD2 GSTO1 CCL26 PCP4 SP5 BEND4 PTPRS ALPL TGFA PTBP2 SYNM DNMT3B PGA4 CALB1 RARRES2 CKB ZFP69B TNFRSF12A MARCKS APLNR HEYL PMAIP1 CTBP1 FOXF2 TUBA1C CYP11A1 PAICS MT-CO1 LGR5 CDH2 ALDH3A2 PAX3 MT1X SLIRP CHAC1 CD52 POLR3G PTMA KLKB1 DDX21 KRT74 CLDN1 MT1G SERPINB9 H2BC13 KRTCAP3 CDH1 ELL3 IGDCC4 MSGN1 C13orf42 HAS3 SNRPN STRA6 ZNF804B PGA5 NEFM GAD1 CRYM JPH4 TWIST1 EDAR MT1F HNRNPH1 PRDX1 CLIC5 CD44 SLC25A4 NR2F2 PSTPIP1 SERINC5 GABRP ACTB CPA1 TRIM9 HIVEP3 LPL GREB1L RAB25 GRB7 FOXH1 CRIPTO FSTL5 GAL SLC2A1 GOLIM4 EDNRA PRKAR1B ECRG4 PSMB8 KRT71 VIM SLC8A3 ENO1 ZMAT4 TALDO1 TSPAN15 FZD10 HOXB2 MT1E TTC29 ZNF703 MT2A GRHL2 CNFN COL2A1 MEOX1 TMEM158 AFAP1L1 DHRS3 EDIL3 RPS27A FABP5 IRX3 CDX1 GLIPR2 SMPDL3B PPM1J CPNE4 ZNF503 SERPINE2 NODAL STON2 EPHA4 LDHA SMC6 UPK1A SEPHS1 CPA2 UPP1 CDR2L PPP1R14A EOMES SLC1A5 PRTG NPTX1 PITX2 SOX11 ADAM12 EVX1 CDCA7L GRPR CD48 EPHX1 EGR3 TNFRSF11B SLC7A5 TNNC2 KCNN2 SLC39A8 HAND1 HGF HES7 TOX3 HSPD1 FMOD POSTN IGFBPL1 SKAP2 TBX22 ESRP1 MYBL2 GJA1 HCK MIXL1 G0S2 RIPPLY1 DUSP6 RAB17 SP8 ABRACL EOGT GALNT3 EGR2 KCND2 CDCA5 TBXT L1TD1 TRPC4 SHC3 MT-CO3 DPPA4 POU5F1 VAMP8 BDNF MFSD2A CYB5A ZFHX2 PCDH1 ISL1 UCHL1 NLGN4X DKK4 SMAD6 AP1M2 EDNRB PHF19 ETV4 PNP EZR CLDN7 SPINT2 ID2 CD9 SOX2 GATA3 DDTL SCG3 H1-4 IFITM1 HES6 ANXA3 PSAT1 PODXL SLC2A3 DNAJB11 TTC9 COL3A1 CNTN1 TNNI3 TPST2 SEMA4A GCNT4 CARD11 NANOGP8 FOXA2 SLC29A1 IDH1 HMGB3 NMRK2 ABLIM1 THBS2 KCNMA1 THBD TAGLN2 MSX1 GABRB3 ADCY5 CALCR CAPN6 AK4 PCDH10 DLL1 MGST2 SHMT2 CFC1 ODC1 NUCLEOLIN LRRK1 PLAAT3 CXCR4 H2AC19 NTS NKX3-2 FOXF1 ALDOC PHF24 HOXB1 GPR176 FOXD1 DLL3 BAALC GAS1 ZNF614 ZNF831 FAM222A HSP90AB1 SEC11C RPL39L MAL2 FHOD3 EGR1 PPP1CB IGFBP5 MRS2 HPGD MT1H ZFP42 CFAP95 ANXA2 KDR S1PR3 CMKLR1 TMSB10 ANP32E F2RL1 IL17B WNT5A BCL11A BDKRB2 CRYBB1 NQO2 ARAP3 KRT2 GAP43 KCNK1 HOXA1 MT-CYB DPT CNMD MSX2 HOXB3 CYP1B1 LYPD1 HHLA1 SHISA6 KCNK17 TTC39B PAX9 PCSK1 LEF1 H1-5 LYAR SYN3 FST CER1 GRID2 MUC3A EEF1A1 ABHD12B CHRNA3 TENT5B CYCS EPCAM DSP SPOCK3 OCIAD2 NKD1 BNIP3 LMO2 PDYN KLF5 GABRA5 DMKN TUBB3 SLC39A1 FOXC1 ENPP2 AEN GNA14 FBN2 GSTT2B THEMIS2 NKAIN4 SLC7A11 NME2 SKIL OAZ1 SLC7A8 SLIT1 TUBA1B TCEAL2 GLIPR1L1 RSPO3 DACT1 VRTN ACTC1 PGA3 PDK1 NPTX2 GABRB2 B3GNT7 ECM1 ALDH1A2 KDF1 CYP26A1 TUBB2A GATA6 TAC1 H2AC17 GDF3 FASTKD4 TGFB2 HLA-C CDX2 IGFL3 SDR16C5 IDO1

Column: 12864_2023_9374_MOESM2_ESM.xlsx-scMEB_DEGs_dist-ensembl_id
Caption: MarcoPolo, suggesting that there are similarities in the results of singleCellHaystack and scMEB (Fig. **2**)  Additional file 2
Genes (460): SLIT3 PAM PDZRN3 KDR CYSLTR2 ITGA9 SVIP CITED1 CRABP1 HES1 SLCO2A1 MEOX1 HECW2 NOG FOXF1 RNF217 PLPP3 PTCHD1 RHOBTB3 EVX1 SERPINF1 ENPP2 ABCG2 IGF2 PLAGL1 PAPPA SLC2A1 TPM1 GLI3 CDON BMPER KIF5A GPR176 HECTD2 NEBL TNC DDAH1 CELF2 PEAR1 CAV1 VAT1L ST3GAL6 RALYL MAP1A GAD1 LIMCH1 EDIL3 RUNX1T1 SULT1C4 TBX15 FZD10 GAP43 DNAJC15 RGS5 HDAC9 NTS SEMA5A WLS SOX5 SETBP1 HHIP DLL1 PCOLCE GATA3 FOXC1 PROX1 OLFML3 PDGFC RIN2 PRTG NKX1-2 FREM1 IFITM1 BMP2 TMEM88 CDH11 MEIS1 ADAMTS12 ATP7B CXCR4 CLEC2D LIX1 ID2 ARHGAP10 LEF1 CRIPTO THSD7A ATOSA EFNB1 PLXNA4 SVIL NKD1 NRXN3 DACH1 ANKRD36B RGMB ROR1 FLRT3 HAPLN1 GATA6 LRIG1 PREX1 C3orf70 SNAI1 DOCK4 CNTNAP3B MN1 ANK3 BOC TMEM132C COL1A1 FGFR2 TENM4 DLL3 SOX6 PIK3R3 UTRN FAM110B ARMCX6 MXRA8 TBX6 USP44 PAX3 BAMBI ATP9A MSX1 CD48 GPHN FKBP9 TBX3 TTN TENM1 FGF12 FOXD2 PPP1R17 SLC1A3 DACT1 CHST2 PRICKLE2 PPP2R2B ADGRD1 OLFM3 GREB1L DSP ALPK2 CD9 TGFB2 SKAP2 ECE1 HTRA1 MIXL1 LYSMD1 DLK1 PTCH1 FAM110D VIM TSPAN7 PCDH7 SLIT2 MCTP1 EFNA1 F2RL1 HEG1 SOX9 GCNT4 TCF7L2 ZNF516 BTG2 BGN FAM167A SEMA3C DUSP6 TGFBI ITPRID2 TAC1 FLRT2 RIPPLY1 FOS FRZB HOXA3 TAGLN FSTL5 CER1 COL5A1 HOXA1 SULF1 ITPR1 ST6GALNAC3 ROR2 FOXC2 PLXNA2 ENC1 C1orf21 DIO2 HHIPL2 SDC4 PGA3 SYNC MYOF PCDH10 POSTN SELENOP ATP2B4 PTN COL9A1 GNG11 AMIGO2 NECAB1 AXIN2 COL2A1 EGR1 CYP1B1 ANXA1 TBXT CDX1 FAT4 ASAP2 KALRN SERTAD2 IGFBP5 EFNA5 ARID5B EPB41L3 HOXB3 NR2F1 COL4A2 ADAMTS6 BMP4 DAB2 BNC2 PALMD VENTX ZEB1 ATP1A2 STOX2 DKK1 MAP2 ALCAM CRABP2 COL4A1 KHDRBS3 EPHA4 SYTL2 TXNIP CD44 RBP1 BBS9 KRT19 FKBP7 PCBP4 CMKLR1 SPSB4 MAP1LC3C EPHA7 HOXB1 APLNR HES6 B3GNT7 GABBR2 CDX2 TUBB2A PCDH9 FST FGF4 JCAD FOXP1 TSC22D3 ZFHX4 SESN3 ID1 COL9A2 RFTN2 GLIPR2 ODC1 DHRS3 NCAM1 COL1A2 ZNF709 PGA5 MYLIP APCDD1 FOXP2 COL13A1 CD52 TLE1 CGNL1 GABRB2 LGR4 PGA4 CPM S1PR3 DIPK2A CPNE8 TNFRSF11B WNT5A NRP2 ISL1 KLF3 CDH6 FAM89A AHNAK AK4 MBNL2 C7 MCOLN3 CLDN11 DPY19L2 PITX2 IDO1 ITGA8 HAND1 RASGEF1B RGS12 SEMA3A FHOD3 RDH10 LRP2 SFRP1 GPC3 PAX9 ALDH1A2 ADAMTS9 PRICKLE1 FN1 EOMES PCSK1 PODXL STC1 INSIG2 CLU DNAH11 SIX1 SEZ6L NAALAD2 CFAP95 CYP26A1 DCX FGFBP3 MBNL3 STMN2 BMP3 COL5A2 NNAT SEMA3E CYP27A1 RABGAP1L MGST2 NID2 SDK2 CPNE2 TRIM45 IGDCC4 SP5 FBXO32 WNT5B PDK1 TTC3 TPST1 ADGRL3 ID3 TWIST1 NODAL PDGFRB BICC1 DOK4 TNS3 KCNK17 FBN1 CA2 NID1 COL11A1 USP2 NR2F2 RSPO3 NKX3-1 SERPINB9 NR3C1 PHC2 CKB SULF2 SEMA6D DDIT4 CNKSR3 UNC5C GRIP1 SLC39A11 SERPINE2 ITM2A FAM171A1 L1TD1 SORBS2 HAS2 LHFPL6 LGALS1 ID4 ADAMTSL1 FBN2 SPOCK3 ARRDC3 BMP5 SEPTIN6 GALNT14 AFAP1L2 COL3A1 CPED1 S100A6 LUM S1PR2 AASS EGFLAM PROM1 FAM229B PTGIS LRRK1 GAS2 ITGB8 APELA SKIDA1 RGS16 ZNF521 CPE BMPR1B PDGFRA IL6ST ABCA1 CFC1 ZNF704 PRRX1 DKK4 ST3GAL5 EDNRA SMAD9 IRS1 CPNE4 PCDHGC3 STON2 SCUBE3 LRIG3 PARM1 NUAK1 AXL MSX2 ANXA2 MAPK10 SKIL UACA PCDH19 OLFML2A ZCCHC24 MSGN1 CLIP3 FLNC SHISA2 STRA6 PRKD1 TTC29 SNAI2 CXXC4 RIPOR2 DPT

Column: 12864_2023_9374_MOESM2_ESM.xlsx-scMEB_DEGs_dist-symbol
Caption: MarcoPolo, suggesting that there are similarities in the results of singleCellHaystack and scMEB (Fig. **2**)  Additional file 2
Genes (466): FAM110D DLL1 ADGRD1 POSTN FAM167A MT-CO3 SOX9 GAD1 PAPPA FBN1 COL9A2 ITGB8 SERPINB9 TSC22D3 ECE1 PCSK1 WLS SEMA3E NECAB1 COL1A1 CPE USP2 THSD7A SNAI1 HOXB1 EGR1 RGS16 FAM171A1 TENM1 DNAJC15 NRXN3 WNT3 AMIGO2 FBXO32 SLC39A11 TTN WNT5B HDAC9 PDZRN3 PIK3R3 ZNF516 OLFML3 PLXNA2 FREM1 MBNL3 ATP1A2 UNC5C CD48 DSP PCDH7 CRIPTO FLRT2 NR2F1 FAM229B SP5 PROM1 CDX1 S100A6 CPNE2 C7 SLC1A3 HAPLN1 RASGEF1B TTC29 HAND1 TMEM132C COL11A1 LGR4 NRP2 FOXC1 PAM NODAL TENM4 EOMES ADAMTS6 CFC1 ISL1 CYP27A1 EPHA4 PRTG INSIG2 RBP1 LUM CLEC2D AXIN2 TPM1 EPB41L3 DNAH11 CRABP2 ASAP2 FHOD3 BMP5 EPHA7 SELENOP MN1 COL5A1 ATP2B4 BMP2 CAV1 NKD1 GRIP1 OLFM3 TLE1 APCDD1 MAP1LC3C CYP1B1 CLDN11 LIX1 SKIL HOXA1 NEBL DKK4 HHIP ST3GAL5 PGA3 CD44 SULT1C4 DOCK4 BMP4 ENPP2 DUSP6 ID1 SLC2A1 MT-CYB SERPINF1 IGDCC4 ODC1 MIXL1 PLPP3 CPED1 IL6ST HOXB3 FGF4 EDIL3 FGFR2 TGFBI NCAM1 CXCR4 FAM89A RGS5 RDH10 PGA5 DDIT4 TXNIP SOX5 SPSB4 BAMBI LRIG3 ITGA9 COL3A1 HHIPL2 PDGFC SEMA6D TMEM88 CDX2 CLU SYNC TPST1 L1TD1 ROR1 PTN TBX3 RGMB FGF12 DIO2 CKB BMPER NKX3-1 ZNF709 PTGIS PARM1 BOC CPNE8 MAP1A SULF2 EGFLAM MAPK10 FST BICC1 SNAI2 PCOLCE PROX1 GLI3 PAX3 LEF1 NKX1-2 C3orf70 PCDH9 APLNR TCF7L2 LYSMD1 MYOF EFNB1 SLCO2A1 C1orf21 ARHGAP10 FOXD2 PEAR1 NUAK1 UACA TWIST1 VENTX RNF217 FRZB BMPR1B PLXNA4 ADAMTS9 GALNT14 CPM PPP2R2B ALPK2 PREX1 ANXA1 RSPO3 SLIT2 GREB1L STON2 NID2 GABBR2 TSPAN7 ATOSA MGST2 RIPPLY1 CYSLTR2 PAX9 DLL3 PDGFRB GNG11 ARRDC3 PRKD1 SETBP1 MEOX1 IRS1 ARMCX6 SEMA3A ZEB1 AHNAK DPY19L2 FAT4 CNKSR3 SCUBE3 RALYL STC1 FKBP7 SYTL2 CRABP1 ZNF521 BTG2 TRIM45 CLIP3 CDH6 NAALAD2 CITED1 PPP1R17 CDKN1C KALRN MT-CO2 GCNT4 SEMA3C MBNL2 PCBP4 IGF2 HECW2 AK4 EFNA1 MSGN1 COL9A1 JCAD LIMCH1 GABRB2 SDK2 ANKRD36B TNS3 AASS COL4A1 B3GNT7 AXL RIN2 SIX1 TAGLN IFITM1 COL1A2 ABCA1 ADAMTSL1 NID1 ITPRID2 LRIG1 CMKLR1 CER1 SMAD9 MCOLN3 FN1 NTS SDC4 TUBB2A ZNF704 SEMA5A DOK4 ITPR1 SEPTIN6 DIPK2A ADGRL3 DLG5 MYLIP SKAP2 CFAP95 SERPINE2 HECTD2 DACT1 PRICKLE1 FOXP2 FAM110B GLIPR2 PCDH10 COL2A1 RHOBTB3 PDGFRA TTC3 PHC2 CHST2 ROR2 SHISA2 BGN LRRK1 VIM ALDH1A2 STOX2 SLIT3 MAP2 TGFB2 ID4 SORBS2 DACH1 DCX PTCH1 ITGA8 DHRS3 ALCAM GAS2 NOG GATA3 SEZ6L SESN3 PGA4 FGFBP3 RUNX1T1 PODXL KHDRBS3 UTRN BBS9 ATP7B ID2 CA2 TNC FOXP1 SVIP GPC3 FSTL5 PCDHGC3 FZD10 COL13A1 MCTP1 FLRT3 FOS TAC1 NR2F2 ZCCHC24 APELA STRA6 ITM2A S1PR2 IDO1 ABCG2 PCDH19 MT-CO1 RFTN2 PDK1 TBXT EDNRA ARID5B IGFBP5 ATP9A GPHN CD9 PRRX1 CYP26A1 VAT1L ID3 DPT SERTAD2 PRICKLE2 OLFML2A HES6 LRP2 ST6GALNAC3 LGALS1 TNFRSF11B COL5A2 ST3GAL6 NR3C1 GATA6 FKBP9 CNTNAP3B BNC2 PITX2 HEG1 TBX15 SVIL STMN2 CDH11 MEIS1 EFNA5 GAP43 PTCHD1 MXRA8 USP44 HAS2 FBN2 ADAMTS12 DLK1 FOXF1 DDAH1 KDR ANXA2 FLNC RIPOR2 DKK1 KCNK17 PLAGL1 AFAP1L2 CELF2 MSX1 F2RL1 CGNL1 EVX1 SPOCK3 CXXC4 NNAT HTRA1 S1PR3 SKIDA1 TBX6 COL4A2 ENC1 KLF3 MSX2 GPR176 ANK3 LHFPL6 WNT5A CD52 HOXA3 PALMD RABGAP1L HES1 CPNE4 CDON KIF5A SULF1 SOX6 ZFHX4 KRT19 FOXC2 SFRP1 RGS12 BMP3

Column: 12864_2023_9374_MOESM2_ESM.xlsx-MarcoPolo_DEGs_rank-ensembl_id
Caption: MarcoPolo, suggesting that there are similarities in the results of singleCellHaystack and scMEB (Fig. **2**)  Additional file 2
Genes (352): CDC42BPA NIFK CKS1B PAICS FBN2 BRK1 ZNF831 FLRT2 PTCH1 SEC61G FAT1 TBX15 PAIP2 MIXL1 EIF2S2 POTEJ COA6 CAP1 CDON PGAM1 L1TD1 MUC21 SMS SLC38A1 CALM1 TTBK2 SFT2D2 EFNA5 GLO1 PHC1 POLR2H SLC35E3 HAS2 ZNF562 SP1 CD24 SPEN RUNX1T1 DDHD1 SERPINB9 FOXL2 TAGLN CHST12 MMP8 NOPCHAP1 LUM AZGP1 PSAT1 IFITM1 RNF217 DNTTIP2 LRTM3 TMEM147 HTT MT1H COL1A2 XCR1 CFLAR ATP6V1D H2AC15 WDFY2 SMAD2 WARS1 NME2 EIF3I ONECUT2 PADI4 PCNT SHBG HPCA AGO2 OR9Q1 GART KRT2 CEP250 NNAT MSI2 CXADR RAB17 SS18L2 CALB2 MED13L TASL ATP6V0B GPR26 NOP56 PSMA5 CRIPTO UTRN HMGB3 TIMM13 B3GNT7 QTMAN RGS11 H4C3 KLF12 TAOK1 COL11A2 PSMD7 MRPL47 DCP2 UGT2B15 COA1 ATP5MC1 PALMD TMEM106B TIMM17A MTF1 CXCL6 POLR2G PTCHD1 RNF213 MRPL27 IL6ST NPSR1 MRPL39 CENPF MICOS10 MFAP3L HSPA4 CTSC TRIAP1 ZNF488 MOV10L1 SIX3 FBXL22 DDT NYX DCAF13 HHIP COX7A2L COL3A1 APOD EMILIN1 TMSB4X PHB1 ITCH KRTDAP USP24 MAP3K2 SDHB TOP2A PANX2 SHROOM3 PLEKHA3 IGF2BP1 SSR3 NDUFC2-KCTD14 TAC1 LRIG2 TLR4 SELENOH PFN1 AKR1A1 SNRPN SNRPA1 VIM BCAT1 NDST1 H4C12 UBE2T PCLO USP7 MRPS15 NDUFA9 NR2E1 CLDN16 FABP5 UGP2 LPP NDUFA7 OBSCN COX17 GPI CLIC1 LMCD1 MACF1 DDX47 CHST4 BOLA3 NRROS SETBP1 WNK1 FTH1 TXNDC17 PSMD6 DENR DYNC2H1 PANK3 HPRT1 VCAN CCDC80 CCT4 TLN2 LAPTM5 MTHFD2 AXL MROH6 RRH OAT CNBP DKK4 FAM110B TFAM RORA LIME1 HDDC2 PCDHGA9 CDK12 CCDC180 SHISA2 HR PPT1 DKK1 PSMD8 C11orf98 FEM1B DST TMED2 MT1G PRTG ATP5PD SAT1 MRPL50 DDX21 CEP350 ETV3L NTN5 SEPTIN11 PSMD10 GLUL AKR1B1 LRIT3 GJA1 LGALS14 CHRNA4 TOMM20L SYNE1 MARCKS ECHS1 ITGAV LRRK1 PDCD10 MRPL21 PCBP1 AMDHD1 HEMK1 RPAP2 IDH1 KIAA0232 AASS POGZ VDAC1 PLCG1 ABCA4 RASL11A PCMT1 FECH ZBTB25 LAMTOR1 TERF1 OAZ1 CYCS SRP19 RPS6KA5 SFT2D1 SLC6A7 ERICH6B CER1 HIP1 SLC39A10 SMTNL1 XYLT1 CENPW GOLT1A AHNAK ZNF154 VRK1 BZW1 CDH6 HHLA1 POSTN KHNYN USP9X SACK1C HDLBP TAS2R30 NFAT5 FZD3 ARIH1 MARCHF6 TPM3 CFC1 HIF1AN NUCLEOLIN ANXA2 DHCR24 PCLAF GP5 ERP27 KCNC4 ADH5 NOLC1 PLEC TFPI CNIH4 LDHA GDF5 MRPL3 PPA1 RC3H1 FN1 CHST8 CD40LG GNL3 SMCO2 NUDT5 TTN COL2A1 PA2G4 COPS9 DSP HOXD3 ZNF728 CACUL1 POLR2F DPYSL2 POLR1D FAM194C NOP16 IGF1R HOXA4 TUBA1B PCNA SERINC5 STXBP4 MYL12A VPS29 DNAJC7 USP44 ATIC WDR3 C14orf119 MRPL14 PGK1 ATXN3 DPPA4 CTBP2 TUBA1C LRP2 C8orf74 PAGE4

Column: 12864_2023_9374_MOESM2_ESM.xlsx-MarcoPolo_DEGs_rank-symbol
Caption: MarcoPolo, suggesting that there are similarities in the results of singleCellHaystack and scMEB (Fig. **2**)  Additional file 2
Genes (355): TUBA1B LUM ATIC FN1 PCLAF CHST8 PCLO PHC1 MROH6 SHROOM3 SLC6A7 ADH5 AGO2 CDC42BPA PSMD10 H2AC15 PLEKHA3 USP7 LY6G6F-LY6G6D TMEM106B SMCO2 ITCH NOP56 SLC38A1 NDUFA7 CALB2 CD24 FOXL2 HMGB3 RRH NYX VRK1 PSMA5 TERF1 BOLA3 NFAT5 SP1 LRIG2 SLC39A10 PAIP2 GNL3 PGAM1 MACF1 NOPCHAP1 LRIT3 PA2G4 CACUL1 CFLAR TMSB4X DSP SACK1C NNAT HHIP TIMM13 AKR1B1 CYCS LRRK1 OAZ1 SEC61G CAP1 ATXN3 RAB17 CALM1 DHCR24 RC3H1 COL3A1 PCBP1 MRPL21 NME2 MYL12A RASL11A NOP16 KHNYN SETBP1 GLUL B3GNT7 TMEM147 AASS POTEJ HDLBP KLF12 CDON TIMM17A MED13L SERINC5 MRPL3 KCNC4 PALMD COA1 MRPL50 TXNDC17 VDAC1 ERICH6B SFT2D2 HIF1AN ZNF154 ZNF488 CKS1B FAM194C ZNF728 PLCG1 MIXL1 MTHFD2 MUC21 CFC1 DKK4 IL6ST MRPL39 CNIH4 FEM1B FBN2 TLN2 MRPL27 POLR2H POSTN MRPL47 FTH1 SSR3 WDFY2 BCAT1 AKR1A1 CCDC180 SYNE1 GJA1 USP44 ZNF562 C11orf98 MTF1 ATP5MC1 L1TD1 TOMM20L IGF2BP1 VIM FABP5 HTT POGZ H4C3 LGALS14 IDH1 C8orf74 CEP250 CNBP LRP2 LMCD1 DST GDF5 ZNF831 SHISA2 XYLT1 POLR2F LIME1 HOXD3 AZGP1 OAT MAP3K2 CD40LG KRTDAP TAC1 LPP C14orf119 EIF2S2 MSI2 BRK1 AHNAK FAM110B UTRN DDX47 PSMD6 GART PANK3 NDUFC2-KCTD14 TTN SFT2D1 ECHS1 TTBK2 DKK1 USP24 IFITM1 TPM3 TASL MARCHF6 TUBA1C PCNA CCT4 PTCH1 PCMT1 APOD TAOK1 ATP6V0B UGP2 POLR2G ATP6V1D CTSC EMILIN1 PRTG ITGAV CEP350 UGT2B15 PAGE4 NR2E1 CRIPTO TFAM NIFK QTMAN CDH6 NDST1 DPPA4 SMAD2 STXBP4 MOV10L1 GP5 GPI TAGLN RUNX1T1 BZW1 PFN1 DDX21 SAT1 DCP2 COL2A1 HPRT1 SLC35E3 MT1H TOP2A GLO1 VPS29 COA6 NDUFA9 LRTM3 DNTTIP2 POLR1D TBX15 NRROS PHB1 ABCA4 MRPS15 HDDC2 ETV3L HPCA CDK12 HIP1 COX17 RPS6KA5 AXL MMP8 FLRT2 FAT1 HAS2 NOLC1 CCDC80 DNAJC7 MT1G SEPTIN11 SS18L2 LAMTOR1 PSAT1 COX7A2L PCNT DLG5 CXADR LDHA PANX2 SIX3 SMTNL1 RPAP2 PDCD10 RNF217 DDTL PCDHGA9 DCAF13 CHST12 PADI4 PPA1 EFNA5 NUCLEOLIN CXCL6 SPEN FECH DENR SNRPN CENPF ONECUT2 XCR1 COL11A2 MARCKS ZBTB25 HHLA1 OR9Q1 LAPTM5 CHRNA4 SHBG PGK1 MRPL14 AMDHD1 USP9X PSMD8 KIAA0232 OBSCN UBE2T CENPW TFPI TAS2R30 GPR26 CER1 COPS9 TLR4 PSMD7 NTN5 CLIC1 SERPINB9 KRT2 H4C12 HR SMS HEMK1 DYNC2H1 SRP19 VCAN SNRPA1 FZD3 WDR3 IGF1R ERP27 SOD2 ARIH1 GOLT1A ANXA2 PAICS TMED2 HOXA4 NPSR1 PLEC COL1A2 GPSM3 RORA HSPA4 DPYSL2 CLDN16 RNF213 MICOS10 SDHB WNK1 RGS11 CHST4 ATP5PD PPT1 EIF3I TRIAP1 NUDT5 PTCHD1 DDHD1 CTBP2 WARS1 SELENOH FBXL22
